Paper: PMC9378649
Gene lists read by software from the paper's tables and supplementary files (Rummagene). Names were converted to human gene symbols, whatever the organism studied; row order is not kept.

Column: 41598_2022_Article_15911.nxml--Gene_symbol
Caption: to obtain SARS-CoV-2 infection canonical pathway genes. The resulting genes are documented in Table **1**  Gene set that was found in SARS-CoV-2 entry into host cellsCTSLSLC6A19ACAT1FURINTLR7TMPRSS4ACE2TMPRSS2NRP1SCARB1
Genes (10): ACAT1, ACE2, CTSL, FURIN, NRP1, SCARB1, SLC6A19, TLR7, TMPRSS2, TMPRSS4

Column: 41598_2022_15911_MOESM1_ESM.xlsx-Table_S2-Unnamed_3; 41598_2022_15911_MOESM1_ESM.xlsx-Table_S2-Unnamed_8; 41598_2022_15911_MOESM1_ESM.xlsx-Table_S2-Unnamed_13; 41598_2022_15911_MOESM1_ESM.xlsx-Table_S2-Unnamed_18
Caption: Supplementary Information 1
Genes (7): PRR15L, RIPK3, SH3BGRL2, SLC44A4, TJP3, TMEM45B, TRIM31

Column: 41598_2022_15911_MOESM1_ESM.xlsx-Table_S3-Unnamed_2
Caption: Supplementary Information 1
Genes (101): ADCYAP1R1, AMELX, ANXA13, ASB10, BSPH1, CA7, CARD18, CD5L, COL4A1, COMMD6, COX14, CPB2, CSRP3, DBX1, DNAI2, ECSCR, EIF3K, ELSPBP1, ENTHD1, FATE1, FUT7, FXYD4, G0S2, GDF10, GML, GTSF1L, H4C13, HMGB4, HTATIP2, IFNA21, IGSF21, IL12RB2, INS-IGF2, KIR2DL1, KLHL30, KRTAP1-3, KRTAP2-4, KRTAP5-5, LCN10, MAP9, MRC1, MRPS31, MS4A12, MT-ND3, MYF5, MYL10, OR4C6, OR51G2, OR6V1, OR7D2, PARVG, PAX7, PIK3C2G, POMP, PROKR2, RPL21, RPL23, RPL27, RPL27A, RPL31, RPL35, RPL35A, RPL36A-HNRNPH2, RPL37A, RPL5, RPS11, RPS13, RPS15A, RPS16, RPS17, RPS19, RPS25, RPS3, RPS7, SACK1C, SCN2B, SERPINA1, SFTPA2, SLC18A2, SLC1A5, SLC22A11, SLC5A9, SPANXN2, SPINK1, SPMAP1, TBX10, TG, TGM4, TMEM60, TNP1, TPT1, TWF2, TXN, UCHL3, UGT1A4, UGT1A5, USP17L11, USP17L18, UTF1, VSTM2B, ZNF582
